Paper: PMC7483668
Gene lists read by software from the paper's tables and supplementary files (Rummagene). Names were converted to human gene symbols, whatever the organism studied; row order is not kept.

Column: Table_3.XLS-s3-Unnamed_2
Caption: microRNAs with the help of MIRWALK 2.0 and synthesized a validated microRNA-regulated target network (**Supplementary Table S3**)  Validated microRNA-regulated targets network  Click here for additional data file
Genes (300): ABHD12 ABHD15 ACTR3B ACTR3C ADAMTS15 AGO4 AKAP6 AKT2 ALCAM ALG10B AP5Z1 API5 APOBEC3F ART4 ASGR2 ATOX1 ATP5MC1 AURKA BACE2 BARHL1 BCAT1 BCL11B BCL6 BNIP3L BOLA1 BORCS7 BTBD1 BUB1 CACNG8 CALHM5 CAPZB CBS CCDC59 CCS CD4 CDC42 CDK6 CHRM3 CIDEC CLSPN CNGA2 CNN2 CNNM4 COQ7 COX20 CSE1L CTBP1 CTPS2 DAGLA DBN1 DCTN5 DDI2 DENND6A DPP8 DR1 E2F6 EIF1 ELOC EMC8 EOGT ESRRA ETV7 FAHD1 FHIP2B FKBP1A FLYWCH2 FMNL2 FN3K FNIP1 FOXC1 FOXK1 FUNDC1 G3BP1 GALNT10 GDE1 GFRA1 GIGYF1 GLIPR1 GLO1 GMEB1 GNE GOLGA3 GPBP1L1 GPC6 GPR137C GPR156 GRAMD4 GRK3 GTF2E1 GUCA1B H3-3B H3-5 H4C14 H4C15 HAND2 HEATR5A HIC2 HINFP HMGN5 HNRNPDL HOXC8 IFNAR1 IGDCC3 IL21R ILDR1 IPO9 ISCA2 ITPRID2 JAG1 KCNA6 KDM1A KIAA1549 KIT KLF4 KLHL15 KLHL27 KMT5A KREMEN1 LARS1 LAYN LDHA LGALS8 LHFPL2 LIMCH1 LMBR1L LMOD2 LMOD3 LONRF3 LYPD6 LYPLA1 MACC1 MAP4K2 MAPK3 MAPK4 MARCHF9 MAVS MET MIER3 MINDY1 MIOX MITF MLLT6 MLXIP MMP13 MRPS21 MTDH NAV1 NBEA NBEAL1 NCAPG2 NCBP2 NCOA2 NCOA3 NDUFV3 NEK8 NFYB NR3C1 NR4A3 NTMT1 NUCB1 NUP155 NUP43 ORMDL2 OSCP1 OTUD7B PAFAH1B2 PAIP1 PAX9 PCMTD1 PCSK9 PDE4C PDGFRA PEAK1 PEX26 PGAM4 PHF20 PLEKHG2 PLIN3 PLS1 POFUT3 POFUT4 POLR3A PPDPF PPM1F PPP1R15B PPP1R37 PRDM1 PRKN PRRT2 PTGES2 PTGS2 PTMA PURB PXN QNG1 RAB21 RASSF9 RBM27 RFTN2 RGMA RHOBTB3 RNF19B RNF20 RO60 RORA RPL9 RPS6KA1 RREB1 RRP36 RSBN1L SACK1H SEC31A SEPTIN7 SERPINA3 SERPINB9 SFRP1 SFT2D3 SFXN5 SKI SLC1A5 SLC26A2 SLC29A1 SLC35B2 SLC35E2B SLC39A14 SLCO4C1 SLX4 SNRK SNRPE SOD2 SOX2 SP110 SP2 SPCS3 SPPL3 SREK1IP1 SRF SRSF10 STC2 STX6 SULT1B1 SUPT7L SUSD1 SYT7 TAOK1 TBX3 TEF TENT4A TENT5B TGFB2 TGM2 THAP1 TIMM29 TLR3 TMA16 TMED2 TMEM41A TRAF1 TRAM2 TRAT1 TRIM13 TRMT9B TXNDC17 UBE2Z UBXN4 USP28 USP35 UTP6 VHL VMA21 WDPCP XBP1 XKR7 YBX1 YIPF4 YTHDF3 ZC3H11A ZFAND4 ZFP62 ZMYM1 ZNF101 ZNF24 ZNF267 ZNF275 ZNF326 ZNF384 ZNF439 ZNF556 ZNF662 ZNF677 ZNF678 ZNF70 ZNF708 ZNF772 ZNF793 ZNF804A ZNF813 ZWINT ZYG11A ZYG11B

Column: Table_1.XLS-1b-Unnamed_2; Table_2.XLS-2a-Unnamed_2
Caption: We provide detailed subcellular localization annotations together with TMHMM results of all proteins in **Supplementary Table S1**  Identification results of membrane proteins  Click here for additional data file
Genes (1664): AAAS AARS1 AASS ABCC1 ABCC4 ABCD3 ABCE1 ABCF1 ABCF2 ABCF3 ABI1 ACAA1 ACAA2 ACAD11 ACAD9 ACADM ACADVL ACAT1 ACBD3 ACIN1 ACLY ACOX1 ACOX3 ACSL1 ACSL3 ACSL4 ACTB ACTG1 ACTN1 ACTR1B ACTR2 ACTR3 ADAM10 ADAM9 ADAR ADD1 ADPGK ADRM1 ADSS2 AFG3L2 AGFG1 AGK AGPAT2 AGPS AHCTF1 AHNAK AHNAK2 AIFM1 AIMP1 AIMP2 AIP AK2 AKAP12 AKAP8 AKR1A1 ALCAM ALDH16A1 ALDH18A1 ALDH1A3 ALDH1B1 ALDH3A1 ALDH3A2 ALDOA ALG1 ALG11 ALG2 ALG5 ALYREF ANKFY1 ANKRD28 ANO6 ANPEP ANTXR1 ANXA1 ANXA11 ANXA5 ANXA6 ANXA7 AP1B1 AP1G1 AP1M1 AP2A1 AP2A2 AP2B1 AP2M1 AP3B1 AP3D1 AP3M1 AP3S1 APEH API5 APLP2 APMAP APOB APOE APOO APP APPL1 AQR ARAP1 ARCN1 ARFGEF2 ARFIP1 ARFRP1 ARG1 ARHGAP32 ARHGEF1 ARHGEF2 ARHGEF7 ARL2 ARL3 ARL6IP5 ARMC10 ARMCX3 ARPC1A ARPC2 ARPC3 ASPH ATIC ATL1 ATL2 ATL3 ATP1A1 ATP1A3 ATP1B1 ATP1B3 ATP2A2 ATP2B1 ATP2B4 ATP5F1A ATP5F1B ATP5F1C ATP5F1D ATP5ME ATP5MG ATP5MK ATP5PB ATP5PD ATP5PF ATP5PO ATP6V0D1 ATP6V1A ATP6V1B2 ATP6V1C1 ATP6V1D ATP6V1E1 ATP6V1G1 ATP6V1H ATXN10 ATXN2L AUP1 AXL AZGP1 B2M B3GLCT BAG3 BAG4 BAG5 BAG6 BASP1 BAX BCAM BCAP29 BCAP31 BCL2L13 BCS1L BIN1 BIRC6 BLOC1S1 BORCS6 BRAT1 BSG BST1 BTAF1 BTN2A1 BYSL BZW1 BZW2 C1QBP C2CD5 CACNA2D1 CACNG6 CAD CADM4 CALR CALU CAMK2D CAMK2G CAND1 CANX CAP1 CAP2 CAPN1 CAPN2 CAPNS1 CAPNS2 CAPRIN1 CAPZA2 CASK CAST CAT CAV1 CAV2 CBX3 CCDC180 CCDC47 CCT3 CD109 CD151 CD276 CD2AP CD40 CD44 CD46 CD47 CD55 CD58 CD59 CD70 CD81 CD9 CD99 CDC42 CDC5L CDCP1 CDH13 CDH2 CDIPT CDK1 CDK5 CDK5RAP3 CDK9 CELF1 CEND1 CEP170 CEP290 CFL1 CGN CHCHD1 CHCHD10 CHCHD3 CHCHD4 CHCHD5 CHD1L CHD4 CHD5 CHERP CHID1 CHMP1A CHMP1B CHP1 CHUK CISD1 CISD2 CKAP4 CKAP5 CLCC1 CLGN CLIC1 CLINT1 CLNS1A CLPTM1 CLPTM1L CLPX CLTA CLTC CLTCL1 CLU CMAS CNGB3 CNIH4 CNN2 CNNM3 CNNM4 CNOT1 CNOT10 CNOT2 CNP CNPY2 CNTN1 CNTNAP1 COA4 COA6 COA7 COASY COG2 COG3 COG4 COG5 COG6 COG7 COG8 COIL COLGALT1 COMT COPA COPB1 COPB2 COPE COPG1 COPG2 COPZ1 COQ3 COQ5 COQ6 CORO1B CORO1C COX11 COX20 COX4I1 COX5A COX6B1 COXFA4 CPD CPM CPNE1 CPNE2 CPNE3 CPOX CPPED1 CPS1 CPSF2 CPSF4 CPSF6 CPSF7 CPT1A CPT2 CRAT CRK CROCC CROT CSDE1 CSE1L CSK CSNK1A1 CSNK2A2 CSPG4 CTNNA1 CTNNA2 CTNNB1 CTNNBL1 CTNND1 CTPS1 CTSA CTSB CTSC CTSD CTTN CUL3 CUTA CUX1 CXADR CYB5B CYB5R1 CYB5R3 CYC1 CYCS CYP51A1 DAG1 DAGLB DAP3 DARS1 DBN1 DBNL DCBLD1 DCBLD2 DCTN2 DCTN5 DCXR DDHD2 DDOST DDRGK1 DDX1 DDX17 DDX18 DDX19B DDX20 DDX21 DDX39A DDX3X DDX3Y DDX41 DDX42 DDX46 DDX47 DDX5 DDX50 DDX52 DDX55 DDX56 DDX6 DECR2 DERL1 DGKA DHCR24 DHODH DHRS4 DHRS7 DHX38 DHX9 DIABLO DIAPH1 DIS3 DLG1 DLST DNAJA1 DNAJA2 DNAJA3 DNAJB11 DNAJB4 DNAJB6 DNAJC10 DNAJC13 DNAJC2 DNAJC3 DNAJC7 DNAJC9 DNM1 DNM1L DNM2 DOP1B DPEP3 DPF2 DPM1 DPYSL2 DRG1 DSG1 DSG2 DSP DST DTYMK DYM DYNC1H1 DYNC1LI1 DYNC1LI2 EBP ECE1 ECH1 ECI2 EDC4 EEA1 EEF1A2 EEF1G EEF2 EFTUD2 EGFR EHBP1L1 EHD1 EHD2 EHD4 EIF2AK2 EIF2B1 EIF2S1 EIF3A EIF3D EIF3E EIF3F EIF3H EIF3K EIF3L EIF4A1 EIF4A3 EIF4G1 EIF4G2 EIF4H EIF5 ELAVL1 ELMO2 EMC1 EMC2 EMD EML4 ENAH ENG ENO1 ENO2 ENPP1 EPB41L2 EPB41L3 EPHA2 EPHA5 EPHB2 EPHB4 EPHX1 EPN1 EPN2 EPN3 EPPK1 EPRS1 EPS15 EPS15L1 ERAP1 ERBB2 ERCC6L ERGIC1 ERGIC2 ERO1A ERO1B ERP29 ERP44 ESYT1 ESYT2 ETFDH EWSR1 EXOC2 EXOC6 EXOC7 EXOC8 EXOSC10 EZR F11R FABP5 FAM120A FAM162A FANCI FARP1 FARSA FARSB FASN FAT4 FBL FBXO2 FCGRT FCHO2 FDFT1 FDXR FECH FEN1 FERMT2 FHL1 FHOD1 FIBP FIS1 FKBP15 FKBP2 FKBP5 FKBP8 FLAD1 FLNA FLNB FLNC FMR1 FN1 FNBP1 FSCN1 FTL FUBP3 FXR1 FXR2 FYCO1 G3BP1 G6PD GANAB GAPDH GAPVD1 GBA1 GBF1 GCA GCC1 GCC2 GDI2 GDPD1 GEMIN4 GEMIN5 GET3 GFER GHDC GIGYF2 GLB1 GLDC GLG1 GLO1 GM2A GNA11 GNA13 GNAI2 GNAI3 GNAS GNB1 GNB1L GNB2 GNB4 GNG12 GNL2 GNL3 GNL3L GNPAT GNPNAT1 GOLGA2 GOLGA3 GOLGA4 GOLGA5 GOLGB1 GOLIM4 GOLT1B GOPC GORASP2 GOSR1 GOSR2 GOT2 GPAM GPAT4 GPC1 GPD2 GPI GRB2 GSDMA GSN GSR GSTK1 GSTP1 GTF2F1 GTF2I GTF3C1 GTF3C3 GTPBP4 GUF1 GUSB GYG1 GYS1 H3C1 H4C1 HACD3 HACL1 HACL2 HADH HADHA HADHB HAT1 HAX1 HCCS HCFC1 HDAC8 HDLBP HEATR1 HERC1 HEXA HEXB HGF HGS HIGD2A HINT1 HIP1 HK1 HK2 HLA-A HLA-B HLA-C HLA-F HLA-G HLTF HM13 HMGB1 HMGCL HMMR HMOX1 HMOX2 HNRNPA2B1 HNRNPC HNRNPF HNRNPH1 HNRNPH2 HNRNPK HNRNPL HNRNPM HNRNPU HPCAL1 HSD17B10 HSD17B12 HSD17B4 HSD17B8 HSDL2 HSP90AA1 HSP90AB1 HSP90B1 HSPA13 HSPA14 HSPA2 HSPA5 HSPA8 HSPB1 HSPD1 HSPE1 HTATIP2 HTRA2 HTT HUWE1 HYOU1 IARS1 ICAM5 IDE IDH2 IGF1R IGF2R IGSF3 IGSF8 IL10RB IL13RA2 IL6ST ILF2 ILF3 IMMT IMPDH2 INA INPP5K INPPL1 INSR INTS2 IPO4 IPO5 IPO7 IPO9 IQGAP1 IQGAP2 IRAK1 ITGA2 ITGA3 ITGA4 ITGA5 ITGA6 ITGAV ITGB1 ITGB3 ITGB5 ITGB6 ITPRID2 ITPRIP JAGN1 JAM3 JMJD6 JUP KARS1 KGD4 KHDRBS1 KHSRP KIDINS220 KIF11 KIF2A KIF3B KIF5B KIFAP3 KIRREL1 KLC1 KNTC1 KPNA2 KPNB1 KRR1 KTN1 L1CAM L2HGDH LAMA3 LAMB1 LAMC1 LAMP1 LAMP2 LAMTOR1 LAMTOR2 LAMTOR3 LAMTOR4 LAMTOR5 LANCL1 LANCL2 LARP1 LARP4 LARP4B LARS1 LAS1L LBR LCLAT1 LDHA LDHB LDLR LETM1 LGALS3 LGALS3BP LIG1 LIN7C LLGL1 LMAN1 LMAN2 LMF2 LMNA LMNB1 LMNB2 LNPEP LONP1 LPCAT1 LPCAT2 LRBA LRP1 LRPAP1 LRPPRC LRRC40 LRRC4B LRRC59 LRRFIP1 LSM4 LSS LTF LTV1 M6PR MACF1 MAGED2 MAK16 MAP1B MAP2K3 MAPK1 MAPRE1 MAPT MARCKS MARCKSL1 MATR3 MAVS MCAM MCCC1 MCM3 MCM4 MCM5 MCM7 MCTS1 MDH2 MDN1 MED1 MED15 MERTK MFAP3 MFGE8 MFN2 MGMT MIA3 MICA MICALL1 MICU1 MICU2 MIMS1 MKI67 MLF2 MLH1 MME MMP14 MMP15 MMS19 MOGS MOSPD2 MPDU1 MPHOSPH8 MPZL1 MRC2 MRPL1 MRPL10 MRPL11 MRPL12 MRPL13 MRPL15 MRPL16 MRPL17 MRPL18 MRPL19 MRPL2 MRPL21 MRPL22 MRPL23 MRPL24 MRPL27 MRPL28 MRPL3 MRPL30 MRPL32 MRPL33 MRPL37 MRPL38 MRPL39 MRPL4 MRPL40 MRPL41 MRPL43 MRPL44 MRPL45 MRPL46 MRPL47 MRPL48 MRPL49 MRPL50 MRPL51 MRPL52 MRPL53 MRPL55 MRPL9 MRPS10 MRPS11 MRPS14 MRPS15 MRPS16 MRPS18A MRPS18B MRPS18C MRPS2 MRPS21 MRPS22 MRPS23 MRPS24 MRPS25 MRPS26 MRPS27 MRPS28 MRPS30 MRPS31 MRPS34 MRPS35 MRPS5 MRPS6 MRPS7 MRPS9 MSH2 MSH6 MSN MT-ATP6 MT-CO2 MT-CYB MTA1 MTA2 MTA3 MTCH2 MTDH MTHFD1 MTHFD1L MTOR MTX1 MTX2 MTX3 MVB12A MVP MXRA7 MYADM MYBBP1A MYH14 MYH9 MYL6 MYO1B MYO1C MYO6 MYO9B MYOF NAA10 NAA15 NAE1 NAP1L1 NAPA NAPG NAT10 NBAS NCAM2 NCAPD2 NCAPG NCAPH NCDN NCEH1 NCKAP1 NCLN NCSTN NDC1 NDRG1 NDUFA10 NDUFA13 NDUFA5 NDUFA8 NDUFAB1 NDUFAF2 NDUFAF3 NDUFAF4 NDUFB10 NDUFB9 NDUFS1 NDUFS2 NDUFS3 NDUFS7 NDUFV1 NECAP1 NECAP2 NECTIN1 NECTIN2 NEGR1 NELFE NENF NEO1 NEU1 NFASC NGEF NGFR NHERF1 NIBAN2 NIPSNAP1 NLN NMD3 NME1 NMT1 NOC4L NOL9 NONO NOP16 NOP56 NOP58 NOSIP NOTCH2 NOVA1 NPLOC4 NPM1 NRBP1 NRCAM NSDHL NSF NT5E NTPCR NUCB1 NUCLEOLIN NUFIP2 NUMA1 NUP107 NUP133 NUP153 NUP155 NUP188 NUP205 NUP210 NUP214 NUP35 NUP50 NUP54 NUP62 NUP85 NUP93 NUP98 NUS1 OCIAD1 OCIAD2 OCLN OCRL ODR4 OGA OGDH OGFR OGT OLA1 OPA1 ORAI1 ORC2 OSBP OSBPL11 OSBPL8 OSTC P4HA1 P4HA2 P4HB PA2G4 PABPC1 PAF1 PAFAH1B1 PAFAH1B2 PAFAH1B3 PAICS PAM16 PANX1 PARK7 PARP1 PARP4 PCBP1 PCBP2 PCYOX1 PCYOX1L PDCD10 PDCD2L PDCD6 PDCD6IP PDGFD PDIA3 PDIA5 PDIA6 PDLIM5 PDS5A PDXDC1 PEF1 PES1 PEX14 PFKL PFKM PFKP PFN1 PGAM1 PGAM5 PGK1 PGRMC1 PGRMC2 PGS1 PHB1 PHB2 PI4K2A PICALM PICK1 PIGT PIK3C3 PIK3R4 PITPNB PKN2 PKP1 PLCB3 PLCG2 PLD3 PLEC PLIN3 PLOD1 PLOD2 PLOD3 PLRG1 PLS3 PLVAP PLXNA1 PLXNB2 PML PMPCA PMPCB PNKP PNN PNPLA8 PNPT1 POFUT1 POFUT2 POLD1 POLR2B PON2 POP1 POR PPIA PPIB PPIF PPM1G PPOX PPP1CC PPP1R9B PPP2CA PPP2R1A PPP2R1B PPP4C PPP5C PPP6C PPP6R3 PPT1 PRAF2 PRC1 PRCP PRDX5 PRDX6 PREB PREP PRIM1 PRKAA1 PRKACB PRKAG1 PRKAR1A PRKAR2A PRKAR2B PRKCA PRKCI PRKD1 PRKD2 PRKDC PRKRA PRNP PROCR PRPF19 PRPF40A PRPF6 PRPF8 PRRC2C PSAP PSMA4 PSMB2 PSMC1 PSMC2 PSMC3 PSMC4 PSMC5 PSMC6 PSMD1 PSMD11 PSMD12 PSMD13 PSMD2 PSMD3 PSMD7 PSME2 PSME3 PTBP1 PTCD3 PTDSS1 PTGES2 PTK2 PTK7 PTPN1 PTPN2 PTPRF PTPRG PTPRK PTPRM PTRH2 PTTG1IP PVR PXN PYGB QSOX2 RAB10 RAB14 RAB18 RAB1A RAB21 RAB23 RAB24 RAB31 RAB39A RAB39B RAB3A RAB3B RAB3GAP1 RAB3GAP2 RAB5A RAB5B RAB5C RAB7A RAB8A RABGAP1 RABGGTA RABIF RACK1 RAD21 RAD50 RAF1 RAN RANBP2 RANBP9 RANGAP1 RAP1A RAP1B RAP2B RARS1 RASA3 RBM19 RBMX RCC1 RCC2 RDH11 RDH13 RDH14 RDX RECQL REEP5 REEP6 RELL1 RER1 RETSAT REXO2 RHOT1 RHOT2 RIC8A RIF1 RIN1 RNF213 RNPEP ROBO1 ROCK1 ROCK2 RPL10 RPL10A RPL11 RPL12 RPL13 RPL14 RPL15 RPL18 RPL18A RPL19 RPL21 RPL23 RPL24 RPL27 RPL27A RPL28 RPL29 RPL30 RPL31 RPL32 RPL35 RPL35A RPL36 RPL4 RPL5 RPL6 RPL7 RPL7A RPL8 RPL9 RPLP2 RPN1 RPN2 RPS11 RPS12 RPS13 RPS14 RPS15 RPS15A RPS16 RPS18 RPS19 RPS2 RPS20 RPS23 RPS24 RPS3 RPS4X RPS5 RPS6 RPS7 RPS8 RPS9 RPTOR RRAS RRBP1 RRP12 RSL1D1 RTCB RTN1 RTN3 RTN4 RTN4IP1 RUFY1 RUVBL1 RUVBL2 S100A10 S100A13 S100A8 S100A9 S100P SACM1L SAFB2 SAMHD1 SAMM50 SCAMP1 SCAMP2 SCAMP3 SCARB1 SCCPDH SCFD1 SCO1 SCP2 SCRIB SCRN1 SCYL1 SCYL2 SDC1 SDF2L1 SDF4 SDHA SDHB SEC11A SEC13 SEC14L1 SEC16A SEC22B SEC23A SEC23B SEC23IP SEC24A SEC24B SEC24C SEC31A SEC61A1 SEH1L SEL1L SEMA4B SEMA4C SEPHS1 SERBP1 SERPINB2 SERPINE1 SERPINH1 SFN SFXN1 SFXN3 SGCE SH3GLB1 SH3KBP1 SHMT2 SIGMAR1 SLC12A2 SLC16A1 SLC16A3 SLC1A3 SLC1A5 SLC25A1 SLC25A11 SLC25A12 SLC25A13 SLC25A24 SLC25A3 SLC25A5 SLC27A4 SLC29A1 SLC2A1 SLC30A7 SLC33A1 SLC38A2 SLC39A10 SLC39A14 SLC39A6 SLC3A2 SLC44A1 SLC44A2 SLC4A1AP SLC4A2 SLC4A7 SLC75A1 SLC7A1 SLC7A11 SLC7A5 SMARCA1 SMARCB1 SMC3 SMPD4 SMPDL3B SNAP29 SNAPIN SND1 SNRNP200 SNTB2 SNX14 SNX2 SNX24 SNX27 SNX4 SNX6 SNX8 SNX9 SOD1 SORD SORL1 SORT1 SPAG9 SPCS2 SPTAN1 SPTLC1 SPTLC2 SQSTM1 SRC SRI SRPK1 SRPRA SRPRB SSR1 SSR3 SSR4 STAG2 STAM2 STAT3 STAU1 STEAP3 STIM1 STK10 STK24 STK26 STK39 STMN1 STOM STOML2 STRN STRN3 STRN4 STT3A STT3B STX10 STX12 STX18 STX8 STXBP1 STXBP3 SUCLG1 SUCLG2 SUMO1 SUOX SURF4 SUSD5 SYMPK SYNCRIP SYNE1 SYNE2 SYPL1 TACC1 TBC1D15 TBC1D24 TBC1D4 TBC1D5 TBC1D9B TBCD TBK1 TCAF1 TECR TELO2 TENM3 TEX2 TFG TFPI TFRC TGM1 TGM2 TGM3 TGOLN2 THADA THOP1 THY1 TIGAR TIMM10 TIMM13 TIMM44 TIMM50 TIMM8A TIMM8B TIMM9 TJP1 TLN1 TM4SF1 TM9SF2 TM9SF3 TM9SF4 TMCO1 TMED10 TMED4 TMED5 TMED7 TMED9 TMEM167A TMEM205 TMEM214 TMEM33 TMEM43 TMF1 TMX1 TMX2 TMX3 TMX4 TNFRSF10A TNFRSF10B TNPO1 TNPO2 TNPO3 TOMM22 TOMM34 TOMM40 TOMM70 TOR1A TOR1AIP1 TOR1AIP2 TPBG TPM1 TPM4 TPR TRA2A TRA2B TRAP1 TRAPPC5 TRAPPC6B TRIM4 TRIM59 TRIP10 TRIP11 TRPV2 TSLIG3B TSPO TTC19 TUBB TUFM TWF1 TXLNA TYMS UAP1 UBA1 UBL4A UBQLN1 UBQLN2 UBQLN4 UBR4 UBR5 UBXN4 UBXN6 UCHL1 UFL1 UNC93B1 UQCC1 UQCC2 UQCRB UQCRC1 UQCRC2 UQCRH USO1 USP14 USP19 USP9X UTP18 UTP20 UTRN VAMP7 VAPA VAPB VASP VAT1 VBP1 VCL VCP VDAC1 VDAC2 VDAC3 VIM VKORC1 VKORC1L1 VLDLR VPS13C VPS16 VPS25 VPS26A VPS29 VPS35 VPS36 VPS37B VPS41 VPS45 VPS4A VPS4B VPS52 VTA1 WBP11 WDR11 WDR3 WDR48 WNK1 WRNIP1 WTAP XAB2 XPO1 XPO6 XRCC5 XRCC6 XRN1 XRN2 YBX1 YES1 YME1L1 YWHAB YWHAE YWHAG YWHAH YWHAQ YWHAZ ZC3HC1 ZFPL1 ZMPSTE24 ZNF326 ZNF638 ZW10

Column: Table_6.XLS-s6-TiEDIE_subnetwork
Caption: HGF, LMNA, CALR, PTPRF, and GNA13 and 180 linking proteins connected by 244 edges (**Supplementary Table S6**)  Compact subnetwork predicted by TieDIE program  Click here for additional data file
Genes (64): AOC3 ARF1 ARF6 ARHGEF7 AURKA BCL6 CALR CANX CD4 CD44 CD47 CDH2 COQ5 CTNNB1 DCN DCTN2 DDB1 DDX5 E2F2 EGFR ELK1 EZH2 F11R FLNB FN1 GLI1 HDAC7 HGF HSPA5 IL17RB IRAK2 ITGA3 ITGA4 ITGB1 ITGB3 JAM3 KIT LMNA MATK MAVS MET MITF NCOA2 NCOA3 NR0B2 NUP160 NUP37 NUP43 PAX6 PSMA5 PSMA6 PTGES PTGS2 PXN RB1 RBL2 RNF41 RNF5 SFRP1 SMC3 SOX2 TBX3 TGFB1 TGFB2

Column: Table_6.XLS-s6-Unnamed_2
Caption: HGF, LMNA, CALR, PTPRF, and GNA13 and 180 linking proteins connected by 244 edges (**Supplementary Table S6**)  Compact subnetwork predicted by TieDIE program  Click here for additional data file
Genes (181): ABHD15 AKAP6 ALCAM ALG10B API5 APOBEC3F ART4 ATP5MC1 AURKA BACE2 BARHL1 BCL6 BORCS7 BUB1 CACNG8 CANX CAPZB CBS CCS CD4 CDC42 CHRM3 CLSPN COQ7 CTNNB1 DCTN5 DDX5 DENND6A DPP8 EGFR EIF1 ELOC EMC8 ETV7 EZH2 FAHD1 FHIP2B FLYWCH2 FN1 FN3K FOXC1 G3BP1 GDE1 GFRA1 GLO1 GMEB1 GNA13 GNE GPC6 GPR156 GRK3 GUCA1B HAND2 HDAC7 HEATR5A HGS HIC2 HINFP IFNAR1 IGDCC3 IL21R ILDR1 IPO9 ITGA5 ITGB1 ITGB3 KIAA1549 KIT KLF4 KLHL27 KMT5A KREMEN1 LARS1 LAYN LDHA LDLR LMNA LMOD3 LYPLA1 MACC1 MAPK3 MATK MAVS MET MINDY1 MIOX MITF MLLT6 MLXIP NAV1 NCOA2 NCOA3 NDUFV3 NEK8 NR0B2 NTMT1 NUCB1 NUP155 NUP43 NUP85 ORMDL2 PAIP1 PAX6 PCSK9 PEX26 PGAM4 PHF20 PLEKHG2 PLIN3 POLR3A PPDPF PRRT2 PTGES2 PTGS2 PTMA PTPRF PURB PXN QNG1 RAB10 RASSF9 RB1 RBL2 RHOBTB3 RNF19B RNF20 RNF5 RO60 RRP36 RSBN1L SACK1H SDC1 SFRP1 SLC1A5 SLC26A2 SLC35B2 SNRPE SOD2 SOX2 SPPL3 SRC SRSF10 STX6 SUSD1 SYT7 TAOK1 TBX3 TBXAS1 TGFB1 TGFB2 TGM2 THAP1 TIMM29 TJP1 TLR3 TOLLIP TRAT1 TRMT9B UBE2Z UTP6 VDAC2 VTN WDPCP WNT2 WNT4 XBP1 XPO1 YIPF4 ZFAND4 ZMYM1 ZNF101 ZNF384 ZNF556 ZNF662 ZNF677 ZNF70 ZNF708 ZNF793 ZNF813 ZYG11A ZYG11B

Column: Table_5.XLS-s5b-21_CORE_ENRICHMENT_GENES
Caption: EPHA2, GLG1, ITGA3, ITGA5, ITGB1, ITGB3, JAM3, MPZL1, NEGR1, PARK7, PTPRF, and SLC16A3 (see **Supplementary Table 5**)  Gene set enrichment analysis results  Click here for additional data file
Genes (85): ABCC1 ABCC4 ACIN1 ACTB ACTG1 ALCAM ALDH3A2 ALDOA ARAP1 ARHGEF7 ARPC1A ATP1A1 ATP1B1 ATP1B3 ATP2A2 ATP2B1 B2M CALR CANX CAPZA2 CD40 CD44 CD47 CD55 CDH2 CLTA CPS1 CTNNA1 CTNNB1 CXADR DCTN2 EEA1 EGFR EPHA2 EPN3 ERP29 F11R FLNB FLNC FN1 GLG1 GNA13 GNAS GNB2 HGF HGS HLA-B HSP90B1 HSPA5 IGF2R ITGA3 ITGA4 ITGA5 ITGB1 ITGB3 JAM3 LDLR LMNA MAP2K3 MPZL1 NEGR1 P4HB PARK7 PDGFD PFKM PFKP PFN1 PRKACB PTPRF PTPRM RAB10 RAP1B RPTOR SDC1 SLC16A3 SRC SUMO1 TJP1 TYMS UQCRC1 UQCRC2 VASP VDAC2 VPS45 XPO1

Column: Table_2.XLS-2c-Gene_names
Caption: of all proteins in Supplementary Table S1. All differential expression results are listed in **Supplementary Table S2**  Different expression analysis results between high and low metastatic cell lines  Click here for additional data file
Genes (411): AASS ABCC1 ABCC4 ABCE1 ABCF3 ACAA1 ACAA2 ACAD11 ACIN1 ACSL4 ACTB ACTG1 ADAM9 ADPGK ADRM1 AGK AGPS AHNAK AHNAK2 AIFM1 AIMP1 AK2 ALCAM ALDH3A1 ALDH3A2 ALDOA ALG1 ANKRD28 ANPEP ANXA5 AP1M1 AP3M1 APLP2 APOE ARAP1 ARHGEF7 ARPC1A ASPH ATL2 ATP1A1 ATP1B1 ATP1B3 ATP2A2 ATP2B1 ATP2B4 ATP5F1C ATP5MK ATP5PB AXL B2M B3GLCT BAG3 BCAM BCAP29 BCL2L13 BIRC6 BRAT1 BST1 BZW2 CACNA2D1 CAD CALR CALU CANX CAPZA2 CBX3 CCDC47 CCT3 CD109 CD151 CD40 CD44 CD46 CD47 CD55 CD9 CDCP1 CDH2 CDK5RAP3 CEND1 CHUK CKAP4 CKAP5 CLGN CLTA CNNM4 CNPY2 COLGALT1 COMT COPB1 COPB2 COPE COPG1 COQ3 CORO1C COX6B1 CPOX CPS1 CSPG4 CTNNA1 CTNNB1 CXADR CYB5B CYB5R3 CYCS DARS1 DBN1 DCBLD2 DCTN2 DDRGK1 DDX42 DDX47 DHODH DHRS4 DHRS7 DIABLO DNAJB11 DPEP3 DPM1 DRG1 DST DTYMK DYNC1H1 EEA1 EGFR EIF2B1 EIF2S1 EIF3A EIF3D EIF3E EIF3F EIF3H EIF3K EIF3L EIF4A1 EIF4G2 ENG ENO2 ENPP1 EPB41L3 EPHA2 EPHB2 EPHB4 EPHX1 EPN3 ERAP1 ERO1A ERO1B ERP29 F11R FARP1 FARSA FARSB FDXR FHL1 FHOD1 FIS1 FKBP2 FLAD1 FLNB FLNC FN1 FSCN1 GANAB GBF1 GLG1 GNA13 GNAS GNB2 GOLGB1 GOT2 GPD2 GSTK1 GTPBP4 HACL1 HACL2 HGF HGS HK2 HLA-B HLA-C HNRNPF HSD17B10 HSP90B1 HSPA5 HSPB1 HTRA2 HYOU1 IARS1 IDH2 IGF2R IL13RA2 INA IPO7 IPO9 ITGA3 ITGA4 ITGA5 ITGB1 ITGB3 JAM3 JMJD6 KARS1 KIF3B KIRREL1 KPNA2 KPNB1 L2HGDH LAMTOR2 LANCL1 LDLR LGALS3 LMNA LMNB2 LPCAT2 LRPAP1 M6PR MACF1 MAK16 MAP2K3 MARCKS MATR3 MCCC1 MFAP3 MLH1 MME MMP14 MMS19 MOSPD2 MPZL1 MRPS25 MSH6 MTHFD1 MVP MYO6 MYOF NAP1L1 NAPA NAPG NAT10 NCAPG NDC1 NDRG1 NDUFAF2 NDUFAF4 NDUFB9 NECAP2 NECTIN1 NECTIN2 NEGR1 NOP56 NOSIP NT5E NUCB1 NUCLEOLIN NUFIP2 NUS1 P4HB PA2G4 PARK7 PDGFD PDIA3 PFKL PFKM PFKP PFN1 PGRMC2 PITPNB PLOD3 PLXNA1 PLXNB2 PMPCA PMPCB PNN POFUT1 POFUT2 POLD1 POR PPIA PPM1G PPP2R1B PPP6C PPP6R3 PPT1 PRC1 PRKACB PRKAR1A PRKAR2A PRKAR2B PROCR PSMD1 PSMD3 PTGES2 PTK7 PTPRF PTPRM PYGB RAB10 RAB18 RAB1A RAB21 RAB3GAP1 RAB5C RACK1 RANBP9 RAP1B RARS1 RHOT2 ROBO1 RPL10 RPL10A RPL12 RPL13 RPL14 RPL15 RPL19 RPL21 RPL24 RPL27 RPL27A RPL28 RPL29 RPL31 RPL32 RPL35 RPL35A RPL4 RPL5 RPL6 RPL7 RPL7A RPL9 RPLP2 RPN1 RPS11 RPS14 RPS15 RPS18 RPS23 RPS4X RPS6 RPTOR RRBP1 RUVBL2 SCFD1 SCO1 SDC1 SDF4 SEC22B SEC23IP SEC24C SEMA4B SERPINH1 SFXN1 SGCE SHMT2 SLC16A1 SLC16A3 SLC1A3 SLC1A5 SLC25A1 SLC25A12 SLC25A13 SLC25A24 SLC25A3 SLC44A2 SLC4A7 SLC7A1 SOD1 SORT1 SPAG9 SRC SRI SRPRB STOM STX10 SUMO1 TBC1D9B TIMM50 TIMM8A TIMM9 TJP1 TMED10 TMED9 TMEM205 TNPO3 TOMM34 TOMM70 TOR1AIP1 TPBG TRAP1 TRPV2 TUFM TYMS UAP1 UBA1 UBQLN4 UBR4 UBR5 UFL1 UQCC2 UQCRB UQCRC1 UQCRC2 USP14 VASP VDAC2 VPS45 VTA1 XPO1 ZNF326
